Paper: PMC11442248
Source: Rummagene, which extracts columns of genes from supplementary tables. Genes are given as human symbols even where the study used another organism, and not in the table's order.

Column: fgene-15-1421529.nxml-TABLE_9-Genes_harboring_the_locus
Genes (6): BCL2L1, CORIN, DRC4, MAPRE1, THSD7B, ZBTB7C
